Paper: PMC6901748
Source: Rummagene, which extracts columns of genes from supplementary tables. Genes are given as human symbols even where the study used another organism, and not in the table's order.

Column: v1.xml-Table_1-UniProt_Name
Genes (14): CADM3, CD2, CD244, CD47, CD48, CD58, CD80, CD86, CRTAM, CTLA4, PDCD1, PVR, SIRPA, TIGIT

Column: v1.xml-Table_1-Binding_Partner_UniProt_Name
Genes (13): CADM3, CD2, CD244, CD47, CD48, CD58, CD86, CRTAM, CTLA4, PDCD1, PVR, SIRPA, TIGIT
